Paper: PMC13632286
Source: Rummagene, which extracts columns of genes from supplementary tables. Genes are given as human symbols even where the study used another organism, and not in the table's order.

Column: 40364_2026_1005_MOESM1_ESM.docx-1-Gene
Genes (54): SAMHD1 XPO1 PAX5 NXF1 EGR2 NFKBIE ASXL1 ATRX MED12 NRAS ARID1A FAM50A BTK SF3B1 SORCS2 TRAF3 FUBP1 FAT1 ZMYM3 CD19 KLHL6 BAZ2A BIRC3 SETD2 DDX3X FBXW7 PLCG2 CHD2 MGA MYD88 MAP2K1 PTPN11 H1-5 RPS15 IKZF3 PIK3CD ZNF292 KRAS H1-4 BCOR TP53 NOTCH1 CARD11 BRAF BCL2 IGLL5 POT1 ZC3H18 CDC73 CCND2 PCDH10 IRF4 ATM BAX
